Paper: PMC9148909
Gene lists read by software from the paper's tables and supplementary files (Rummagene). Names were converted to human gene symbols, whatever the organism studied; row order is not kept.

Column: 41598_2022_Article_12961.nxml--Gene
Caption: shell gland and vagina of 36 week-old hens (six animals) by the homogenisation of **1**  List of primers used for qRT-PCRRARRES2CMKLR1GPR1CCRL2CALD1TEM8EPHRIN B2CXCR4TIE2GAPDHEEF1aΒ Actin
Genes (9): ANTXR1, CALD1, CCRL2, CMKLR1, CMKLR2, CXCR4, GAPDH, RARRES2, TEK
